Gene lists read by software from the paper's tables and supplementary files (Rummagene). Names were converted to human gene symbols, whatever the organism studied; row order is not kept.

Genes (8): TGFBR2, GAPDH, TNFRSF1A, NPPB, IL1R1, IL1R2, TNFRSF1B, TGFBR1
Column: jcmm0013-4415.nxml--Primer
Caption: SYBR Green I (Roche) according to the manufacturer’s instructions. Primers are shown in Table **1**  Primers used for real-time PCRproBNPGAPDHIL1R1IL1R2TGFBR1TGFBR2TNFRSF1ATNFRSF1B

Paper: PMC4515057
